Paper: PMC12532279
Source: Rummagene, which extracts columns of genes from supplementary tables. Genes are given as human symbols even where the study used another organism, and not in the table's order.

Column: ja5c10289_si_001.pdf-19-Unnamed_3
Genes (7): RPS21, RPS23, RPS20, RPS26, RPS25, RPS24, RPS19
